Gene lists read by software from the paper's tables and supplementary files (Rummagene). Names were converted to human gene symbols, whatever the organism studied; row order is not kept.

Genes (10): APEX1, CAD, CDC25C, CDK4, HPRT1, LDHA, MYC, NKX3-1, TMPRSS2, UBE2C
Column: main.nxml--Gene

Genes (79): AARS1, ADM2, ALDH3A2, ARHGEF2, ASNS, ATF3, ATXN1, BCL11B, CAPN5, CARS1, CEBPB, CEBPG, CHAC1, CLGN, CLIC4, COL16A1, CPEB4, DDIT3, DDIT4, ERN1, FAM43A, FBXO42, FEN1, FUT3, FYN, GADD45A, GCLM, GDF15, GTPBP2, HMOX1, JDP2, KLHDC7B, KLK2, LPCAT1, MAP1LC3B, MIA2, MT1F, MT1X, MT2A, NIBAN1, NUPR1, OSGIN1, PCK2, PNP, PSPH, PTPDC1, RHOU, RPS6KA2, SEPHS2, SESN2, SLC1A4, SLC25A36, SLC29A1, SLC30A1, SLC30A2, SLC31A1, SLC3A2, SLC6A9, SLC7A11, STC2, STK40, TACC2, TES, TGM1, TMPRSS2, TNFRSF10B, TNFRSF19, TRIB3, TRIM16, TSC22D3, TTC39B, TUBA4A, TUBE1, TXNRD1, UNG, WNT7B, YARS1, ZBTB42, ZFAND3
Column: mmc1.pdf-3-MYC

Genes (79): AARS1, ADM2, AKNA, ALDH1L2, ALPK1, ARHGEF2, ASNS, ATF3, BEX2, CALCA, CARS1, CCPG1, CD55, CEBPB, CEBPG, CHAC1, CLGN, CLIC4, DDIT3, DDIT4, EIF4EBP1, ERRFI1, FLVCR2, FTH1, GDF15, GFPT1, GOT1, GRB10, GTPBP2, HMOX1, HSPA13, HSPA8, HSPA9, IFRD1, IRF2BP2, KLF4, LAMP3, LARP6, LIMCH1, MAL2, MAP1LC3B, MIA2, MT1E, MT1G, MT1X, MT2A, MTHFD2, NBPF1, NFE2L1, NIBAN1, NQO1, NUPR1, PABPC1L, PAWR, PCK2, PEX5L, PHGDH, PLEKHH2, PSAT1, PTP4A1, PYGB, RAB39B, SESN2, SIPA1L2, SLC1A4, SLC31A1, SLC6A9, SLC7A11, SLC7A5, TCEA1, TES, TLCD2, TNFRSF10B, TRIB3, TRIM16, TTC39B, WARS1, XPOT, YARS1
Column: mmc1.pdf-3-APLN

Paper: PMC12051599
